Gene lists read by software from the paper's tables and supplementary files (Rummagene). Names were converted to human gene symbols, whatever the organism studied; row order is not kept.

Genes (77): ANXA1, ANXA11, ANXA2, ASPN, BGN, CCL25, COL12A1, COL14A1, COL15A1, COL18A1, COL1A1, COL1A2, COL3A1, COL4A2, COL4A5, COL5A2, COL6A2, COL6A3, COL6A5, COL6A6, COL7A1, DCN, DPT, ECM1, EFEMP1, ELN, EMILIN1, FBLN5, FBN1, FBN2, FGA, FGB, FGG, FGL2, FMOD, FN1, HMCN2, HRG, HSPG2, ITIH1, ITIH2, LAMA4, LAMA5, LAMB1, LAMB2, LAMB3, LAMC1, LGALS1, LGALS2, LGALS3, LGALS4, LOX, LOXL1, LTBP1, LTBP4, LUM, MFAP2, MFAP4, NID1, NID2, NPNT, OGN, PLG, POSTN, PRELP, S100A11, S100A6, SERPINF1, SERPINH1, TGFBI, TGM2, TINAG, TINAGL1, TNC, TNXB, VCAN, VWA1
Column: 41467_2022_29279_MOESM5_ESM.xlsx-Fig_5-Unnamed_2

Genes (81): ANXA1, ANXA11, ANXA2, ASPN, BGN, CCL25, COL12A1, COL14A1, COL15A1, COL18A1, COL1A1, COL1A2, COL3A1, COL4A2, COL4A5, COL5A2, COL6A2, COL6A3, COL6A5, COL6A6, COL7A1, DCN, DPT, ECM1, EFEMP1, ELN, EMILIN1, EMILIN2, FBLN5, FBN1, FBN2, FGA, FGB, FGG, FGL2, FMOD, FN1, HMCN2, HRG, HSPG2, ITIH1, ITIH2, ITIH3, ITIH4, ITLN2, LAMA4, LAMA5, LAMB1, LAMB2, LAMB3, LAMC1, LGALS1, LGALS2, LGALS3, LGALS4, LOX, LOXL1, LTBP1, LTBP4, LUM, MFAP2, MFAP4, MFAP5, NID1, NID2, NPNT, OGN, PLG, POSTN, PRELP, S100A11, SERPINF1, SERPINH1, TGFBI, TGM2, TINAG, TINAGL1, TNC, TNXB, VCAN, VWA1
Column: 41467_2022_29279_MOESM5_ESM.xlsx-Fig_5-Unnamed_9

Genes (125): ABI3BP, AEBP1, AGRN, AMBP, ANXA1, ANXA11, ANXA2, ANXA7, ASPN, BGN, BMPER, C1QB, C1QC, CILP, CLEC11A, COL12A1, COL14A1, COL15A1, COL16A1, COL18A1, COL1A1, COL1A2, COL3A1, COL4A1, COL4A2, COL4A6, COL5A1, COL5A2, COL5A3, COL6A1, COL6A2, COL6A3, COL6A5, COL6A6, COL7A1, CSPG4, CTSA, CTSB, CTSD, DCN, DPT, EFEMP1, EFEMP2, ELN, EMILIN1, F13A1, F9, FBLN1, FBLN2, FBLN5, FBN1, FGA, FGB, FGG, FGL2, FMOD, FN1, HCFC1, HPX, HRG, HSPG2, ITIH1, ITIH2, ITIH4, ITIH5, KNG1, LAMA1, LAMA2, LAMA4, LAMA5, LAMB1, LAMB2, LAMC1, LGALS1, LGALS3, LMAN1, LOX, LOXL1, LOXL2, LOXL3, LTBP2, LTBP4, MATN2, MFAP2, MFAP5, MGP, NID1, NID2, OGN, P4HA1, P4HA2, PCOLCE, PLG, PLOD1, PLOD2, PLOD3, POSTN, PRELP, PXDN, PZP, S100A10, S100A11, S100A13, S100A2, S100A6, S100A9, SBSPON, SERPINA3, SERPINB6, SERPINC1, SERPINF1, SERPINH1, SPARC, SPARCL1, SRPX, SRPX2, TGFBI, TGM2, THBS4, TINAGL1, TNC, TNXB, VCAN, VTN, VWA1
Column: 41467_2022_29279_MOESM5_ESM.xlsx-Fig_S4-Unnamed_2

Genes (153): A2M, ABI3BP, AEBP1, AGRN, AMBP, ANXA1, ANXA11, ANXA2, ANXA4, ANXA5, ANXA7, ASPN, BGN, BMPER, C1QA, C1QB, C1QC, CCL25, COL12A1, COL14A1, COL15A1, COL18A1, COL1A1, COL1A2, COL3A1, COL4A1, COL4A2, COL4A5, COL4A6, COL5A1, COL5A2, COL6A1, COL6A2, COL6A3, COL6A5, COL6A6, COL7A1, CRLF3, CTSA, CTSB, CTSD, CTSS, DCN, DPT, ECM1, ECM2, EFEMP1, EFEMP2, ELN, EMILIN1, EMILIN2, F13A1, FBLN1, FBLN2, FBLN5, FBN1, FBN2, FGA, FGB, FGG, FGL2, FMOD, FN1, GREM1, HAPLN1, HCFC1, HMCN2, HPX, HRG, HSPG2, HYAL3, ITIH1, ITIH2, ITIH3, ITIH4, ITIH5, ITLN2, KNG1, LAMA1, LAMA2, LAMA3, LAMA4, LAMA5, LAMB1, LAMB2, LAMB3, LAMC1, LAMC2, LGALS1, LGALS13, LGALS2, LGALS3, LMAN1, LOX, LOXL1, LOXL2, LOXL3, LTBP1, LTBP2, LTBP4, LUM, MATN2, MFAP2, MFAP4, MFAP5, MUC2, MXRA5, NID1, NID2, OGN, OMD, P4HA1, P4HA2, PAPLN, PCOLCE, PLG, PLOD1, PLOD2, PLOD3, POSTN, PRELP, PXDN, PZP, REG4, S100A11, S100A13, S100A9, SBSPON, SDC1, SDC4, SERPINA1, SERPINA3, SERPINB1, SERPINB6, SERPINC1, SERPIND1, SERPINF1, SERPING1, SERPINH1, SPARC, SPARCL1, SRPX, SRPX2, TGFBI, TGM2, THBS3, TINAG, TINAGL1, TNC, TNXB, VCAN, VTN, VWA1
Column: 41467_2022_29279_MOESM5_ESM.xlsx-Fig_S4-Unnamed_13

Genes (1470): A2M, ABCB9, ABCE1, ABCF1, ABI3BP, ACAA2, ACADSB, ACAT1, ACBD3, ACLY, ACO2, ACSF2, ACSL1, ACTA1, ACTA2, ACTB, ACTBL2, ACTG1, ACTG2, ACTL6A, ACTN1, ACTN2, ACTN4, ACTR1A, ACTR2, ACTR3, ADH1C, ADPRS, AEBP1, AFDN, AGFG1, AGO2, AGO3, AGR2, AGRN, AHNAK, AHSG, AIFM1, AIMP1, AIMP2, AK3, AKAP8, AKR1A1, ALB, ALDH18A1, ALDH2, ALDH3A2, ALDOA, ALDOB, ALDOC, ALOX15, ALOX5AP, ALYREF, AMBP, ANKFY1, ANP32A, ANP32B, ANP32E, ANXA1, ANXA11, ANXA2, ANXA4, ANXA5, ANXA7, AOC1, AP1B1, AP1G1, AP2A1, AP2A2, AP2B1, AP2M1, AP3M1, APCS, APLP2, APOA1, APOA4, APOB, APOC3, APOE, APOOL, APPL1, ARCN1, ARF3, ARF4, ARF6, ARFGAP1, ARFGAP2, ARFGAP3, ARFIP2, ARHGDIA, ARHGDIB, ARL2, ARL8B, ARPC1B, ARPC2, ARPC3, ARPC4, ARPC5, ARSB, ASAH1, ASPN, ASRGL1, ASXL3, ATG3, ATP2A2, ATP2B4, ATP5F1A, ATP5F1B, ATP5F1C, ATP5F1D, ATP5F1E, ATP5ME, ATP5MF, ATP5MG, ATP5MK, ATP5PB, ATP5PD, ATP5PO, ATP6V1A, ATP6V1B2, ATXN10, ATXN2L, AUH, AZU1, B2M, BAG2, BAG3, BANF1, BCAM, BCAP31, BCAS2, BCL2L13, BCL2L15, BDH1, BDH2, BGN, BHMT, BLVRB, BMPER, BOLA2, BPI, BSG, BTF3, BUB3, BZW1, C11orf98, C1QA, C1QB, C1QC, C3, C4A, C4B, C4BPA, CACYBP, CALD1, CALM3, CALR, CALU, CAMK2G, CAMKK2, CANX, CAP1, CAP2, CAPG, CAPN1, CAPN2, CAPNS1, CAPRIN1, CAPZA1, CAPZA2, CAPZB, CARTPT, CASP1, CASP3, CAT, CAV1, CAV2, CAVIN1, CAVIN2, CAVIN3, CBX3, CCAR1, CCAR2, CCDC6, CCL25, CCT2, CCT3, CCT4, CCT5, CCT6A, CCT7, CCT8, CD248, CD59, CD63, CD9, CDC37, CDC42, CDC42EP4, CDK2, CENPV, CETN2, CFAP99, CFDP1, CFH, CFL1, CFP, CHCHD3, CHGA, CHID1, CHMP1A, CHMP2A, CHMP2B, CHMP4A, CHMP4B, CHMP5, CHRAC1, CHST15, CHURC1, CILP, CISD1, CKAP4, CKB, CKM, CLEC11A, CLIC1, CLINT1, CLNS1A, CLTA, CLTC, CLU, CMPK1, CNDP2, CNN1, CNN3, CNOT1, CNP, CNPY2, COG3, COL12A1, COL14A1, COL15A1, COL16A1, COL18A1, COL1A1, COL1A2, COL3A1, COL4A1, COL4A2, COL4A5, COL4A6, COL5A1, COL5A2, COL5A3, COL6A1, COL6A2, COL6A3, COL6A5, COL6A6, COL7A1, COLGALT1, COMMD9, COMT, COMTD1, COPA, COPB1, COPG1, COPS3, COPS4, COPS5, COPS6, COPS8, COPZ1, CORO1B, CORO1C, COX6B1, COX6C, COX7C, COXFA4, CP, CPNE3, CPSF1, CPSF6, CPSF7, CPT1B, CPT2, CREB1, CRIP1, CRIP2, CRKL, CRLF3, CRP, CRTAP, CRYAB, CS, CSDE1, CSE1L, CSPG4, CSRP1, CSRP2, CSTF2, CTBP1, CTBP2, CTCF, CTNND1, CTSA, CTSB, CTSD, CTSS, CTTN, CWC27, CYB5R1, CYB5R3, CZIB, DAB2, DAB2IP, DAD1, DAG1, DARS1, DAZAP1, DBNL, DCLK1, DCN, DCP1A, DCTN1, DCTN2, DCXR, DDB1, DDOST, DDX1, DDX17, DDX19A, DDX21, DDX39A, DDX39B, DDX3X, DDX42, DDX5, DDX6, DECR1, DEK, DES, DHFR, DHRS4, DHX15, DHX9, DIABLO, DKC1, DLAT, DLD, DLST, DMD, DNAJA1, DNAJA2, DNAJA3, DNAJB1, DNAJB11, DNAJB4, DNAJB5, DNAJB7, DNAJC10, DNM2, DNMBP, DNPEP, DPF2, DPP3, DPT, DPYSL2, DPYSL3, DR1, DRAP1, DRG2, DSP, DSTN, DTD2, DTNA, DUSP3, DYNC1H1, DYNC1I2, DYNC1LI1, DYNC1LI2, DYNLL1, DYNLL2, ECH1, ECM1, ECM2, EDF1, EEF1A1, EEF1B2, EEF1D, EEF1E1, EEF1G, EEF2, EEFSEC, EFEMP1, EFEMP2, EFHD2, EFTUD2, EHD1, EHD2, EHD4, EIF1AX, EIF2S1, EIF2S2, EIF2S3, EIF3A, EIF3B, EIF3C, EIF3F, EIF3I, EIF3L, EIF4A1, EIF4A2, EIF4A3, EIF4B, EIF4G1, EIF4G2, EIF4H, EIF5, EIF5A, EIF5B, EIF6, ELAVL1, ELN, EMD, EMILIN1, EMILIN2, EML1, ENAH, ENDOG, ENO1, EPB41L3, EPG5, EPRS1, EPS15, EPS15L1, EPS8L2, EPX, ERH, ERLIN2, ERP29, ERP44, ESYT1, ETFB, ETFDH, EVL, EWSR1, EXOSC4, EZR, F13A1, F9, FAM120A, FAM120C, FAM135A, FARSA, FAU, FBL, FBLL1, FBLN1, FBLN2, FBLN5, FBN1, FBN2, FBXO2, FCGBP, FCSK, FECH, FEN1, FERMT2, FERMT3, FETUB, FGA, FGB, FGG, FGL2, FHL2, FHL3, FIP1L1, FIS1, FKBP10, FKBP1A, FKBP4, FKBP9, FLNA, FLNB, FLNC, FLOT1, FMOD, FN1, FN3K, FSCN1, FUBP1, FUS, FXR1, FYCO1, G3BP1, G3BP2, GAA, GAL, GALE, GALK1, GANAB, GAPDH, GAPDHS, GART, GATA4, GATA6, GATD3, GC, GCC1, GCG, GDI1, GFPT1, GGA2, GHITM, GIGYF2, GJA1, GKN1, GLB1, GLIPR2, GLIS2, GLRX3, GLUD1, GMDS, GNAI2, GNAO1, GNAS, GNB1, GNG2, GNPDA2, GOLGA2, GOLGA3, GORASP2, GOT2, GPALPP1, GPX1, GPX3, GPX4, GRB2, GREM1, GRIPAP1, GRN, GSDMB, GSDMD, GSK3B, GSN, GSR, GSTA1, GSTA2, GTF2F1, GTF2I, GUCY2D, GUSB, GYG1, H1-2, H1-3, H1-4, H2AC1, H2AC12, H2AC20, H2AX, H2AZ2, H2BC18, H3-3A, H3C6, H4C1, HADHA, HADHB, HAPLN1, HBB, HCFC1, HCLS1, HDAC1, HDAC2, HDGF, HDGFL3, HDLBP, HGS, HIC2, HKDC1, HMCN2, HMGA1, HMGB1, HMGB2, HMGCL, HMOX1, HNRNPA0, HNRNPA2B1, HNRNPA3, HNRNPAB, HNRNPC, HNRNPD, HNRNPDL, HNRNPF, HNRNPH1, HNRNPH2, HNRNPH3, HNRNPK, HNRNPL, HNRNPM, HNRNPU, HNRNPUL2, HP1BP3, HPX, HRG, HSD17B10, HSP90AA1, HSP90AB1, HSP90B1, HSPA12A, HSPA1A, HSPA4, HSPA5, HSPA6, HSPA8, HSPA9, HSPB1, HSPB6, HSPB7, HSPB8, HSPD1, HSPE1, HSPG2, HTATSF1, HYAL3, HYOU1, IARS1, IDH1, IDH2, IDH3A, IDH3B, IDH3G, IFI30, IGBP1, IGF2BP1, ILF2, ILF3, ILK, IMMT, IMPDH2, IPO5, IQGAP1, IQGAP2, ITGA1, ITGA7, ITGB1, ITGB6, ITIH1, ITIH2, ITIH3, ITIH4, ITIH5, ITLN2, IWS1, JCHAIN, JPT1, JUP, KANK1, KANK2, KATNAL2, KCTD12, KHDRBS1, KHSRP, KIF5B, KIZ, KNG1, KPNA3, KPNB1, KRT18, KRT19, KRT76, KRT78, KRT8, KRTCAP2, KTN1, LAD1, LAMA1, LAMA2, LAMA3, LAMA4, LAMA5, LAMB1, LAMB2, LAMB3, LAMC1, LAMC2, LAMP1, LARS1, LASP1, LCP1, LCT, LDHA, LDHB, LDHD, LEMD2, LGALS1, LGALS13, LGALS2, LGALS3, LIMS1, LIMS2, LIPG, LMAN1, LMNA, LMNB1, LMNB2, LMOD1, LOX, LOXL1, LOXL2, LOXL3, LPP, LRP2, LRP8, LRRC17, LRRC59, LSM2, LSM3, LSM5, LSM7, LSM8, LTBP1, LTBP2, LTBP4, LUM, LYZ, LZIC, MACROH2A1, MAGOH, MAGOHB, MAMDC2, MAN2B1, MANF, MAOA, MAP1B, MAP2, MAP2K3, MAP2K7, MAP3K19, MAP3K20, MAP4, MAP7D1, MAPK1, MAPK3, MAPRE1, MARK2, MARK3, MARS1, MAT2A, MAT2B, MATN2, MATR3, MBNL1, MBNL2, MCAM, MCM4, MCM5, MCM6, MDH2, MECP2, MFAP2, MFAP4, MFAP5, MGP, MGST1, MGST2, MICOS13, MLF2, MOGS, MOV10, MPC2, MPRIP, MRGPRF, MRI1, MRPL12, MRPL50, MSI1, MSN, MTARC2, MTCH2, MTHFD1, MTPN, MTURN, MUC2, MVP, MXRA5, MYADM, MYBBP1A, MYEF2, MYH10, MYH11, MYH14, MYH3, MYH7, MYH9, MYL1, MYL12A, MYL12B, MYL4, MYL6, MYL6B, MYL9, MYLK, MYO1C, MYO1E, MYO6, MYZAP, MZB1, NACA, NAGK, NAP1L4, NCBP1, NCOA5, NDUFA11, NDUFB4, NDUFC2, NDUFS1, NDUFS3, NDUFV2, NEDD4, NEK7, NES, NFYB, NID1, NID2, NIPSNAP2, NME1, NME2, NONO, NOP2, NOP56, NOP58, NPM1, NPM3, NSF, NT5C2, NUBP2, NUBPL, NUCKS1, NUCLEOLIN, NUDC, NUDT18, NUDT21, NUMA1, NUP155, NUP214, NUP35, NUP54, NUP58, NUP62, NUP98, OGDH, OGN, OLA1, OLFM4, OLFML1, OLFML3, OMD, ORC2, ORM1, OSTF1, P3H1, P3H4, P4HA1, P4HA2, P4HB, PA2G4, PABPC1, PABPC4, PACS1, PACSIN1, PACSIN3, PADI2, PAFAH1B1, PAK2, PALLD, PAPLN, PAPSS2, PARK7, PARP1, PARP4, PARVA, PCBD1, PCBP1, PCBP2, PCNA, PCOLCE, PDAP1, PDCD5, PDCD6, PDCD6IP, PDHA1, PDHX, PDIA3, PDIA4, PDIA6, PDLIM1, PDLIM3, PDLIM4, PDLIM7, PEA15, PEG10, PFDN1, PFDN2, PFDN5, PFDN6, PFKM, PFKP, PFN2, PGA5, PGAM1, PGAM5, PGC, PGK1, PGLYRP1, PGM1, PGM5, PHB1, PHB2, PHKB, PHLDB2, PI3, PICALM, PIGR, PITHD1, PKM, PLAC9, PLBD2, PLD3, PLEC, PLEKHF1, PLG, PLGRKT, PLIN4, PLN, PLOD1, PLOD2, PLOD3, PLRG1, PLS1, PLTP, PNCK, POLDIP2, POLE3, POLR2E, POLR2H, POM121, POSTN, PPFIBP1, PPIA, PPIB, PPIL1, PPM1F, PPP1CB, PPP1CC, PPP1R12B, PPP1R12C, PPP1R1A, PPP1R1B, PPP2R1A, PPP2R2A, PRDX1, PRDX2, PRDX3, PRDX4, PRDX5, PRDX6, PRELP, PRKAA2, PRKAG1, PRKAG2, PRKAR2B, PRKCA, PRKCB, PRKCSH, PRMT1, PRMT5, PRPF19, PRPF40A, PRPF8, PRPH, PRPS1, PRRC1, PRRC2A, PRRT2, PRUNE2, PSAP, PSMA1, PSMA3, PSMC1, PSMC3, PSMD1, PSMD14, PSMD2, PSMD4, PSMD5, PSMD8, PSPC1, PTBP1, PTGES3, PTMA, PTMS, PTPN23, PTPN6, PTX3, PURB, PXDN, PYCR2, PYCR3, PYGB, PYGL, PYGM, PZP, QARS1, QKI, QSOX1, RAB10, RAB11A, RAB1A, RAB1B, RAB2A, RAB5A, RAB6B, RAB7A, RAB8A, RAB8B, RABEP1, RAC1, RAC2, RACK1, RAD23A, RAD23B, RAE1, RAI14, RALY, RAN, RANBP1, RAP1A, RAP1B, RARRES2, RARS1, RAVER1, RBBP4, RBBP7, RBFOX2, RBM10, RBM12, RBM14, RBM15, RBM25, RBM27, RBM3, RBM39, RBM42, RBM4B, RBMS2, RBMX, RBMXL1, RBPMS, RCC2, RCN1, RCN3, REG4, RELCH, RER1, RETN, RETNLB, RHOA, RHOG, RIOX1, RNASE4, RNH1, RO60, ROCK1, RPA1, RPA2, RPA3, RPL10, RPL10A, RPL11, RPL12, RPL13, RPL13A, RPL14, RPL15, RPL17-C18orf32, RPL18, RPL18A, RPL19, RPL21, RPL22, RPL23, RPL23A, RPL24, RPL26, RPL26L1, RPL27, RPL27A, RPL28, RPL29, RPL3, RPL30, RPL31, RPL32, RPL34, RPL35, RPL35A, RPL36, RPL36A, RPL37A, RPL38, RPL4, RPL5, RPL6, RPL7, RPL7A, RPL8, RPL9, RPLP0, RPLP1, RPLP2, RPN2, RPS10, RPS11, RPS12, RPS13, RPS14, RPS15, RPS15A, RPS16, RPS17, RPS18, RPS19, RPS2, RPS20, RPS21, RPS23, RPS24, RPS25, RPS26, RPS27A, RPS27L, RPS28, RPS3, RPS3A, RPS4X, RPS5, RPS6, RPS6KA3, RPS7, RPS8, RPS9, RPSA, RRAS, RRAS2, RRBP1, RSL1D1, RSU1, RTCB, RTN3, RTN4, RTRAF, RUVBL1, RUVBL2, S100A10, S100A11, S100A13, S100A2, S100A6, S100A9, SAFB, SALL4, SAR1A, SARM1, SARNP, SARS1, SBDS, SBSPON, SCFD1, SCN2A, SCP2, SDC1, SDC4, SDHA, SDHB, SDSL, SEC13, SEC23A, SEC23B, SEC23IP, SEC24A, SEC31A, SEC61A1, SEC61B, SELENBP1, SELENOH, SELPLG, SEPTIN11, SEPTIN2, SEPTIN4, SEPTIN6, SEPTIN7, SEPTIN8, SEPTIN9, SERBP1, SERPINA1, SERPINA3, SERPINB1, SERPINB6, SERPINC1, SERPIND1, SERPINF1, SERPING1, SERPINH1, SET, SETX, SF1, SF3A1, SF3A3, SF3B2, SF3B3, SF3B4, SFPQ, SFXN3, SGCD, SGTA, SH3BGRL, SH3BGRL3, SKP1, SLC12A2, SLC25A1, SLC25A11, SLC25A12, SLC25A13, SLC25A20, SLC25A3, SLC25A4, SLC25A5, SLC25A6, SLC4A1, SLC9D1, SLMAP, SMAD3, SMARCA4, SMARCB1, SMARCC1, SMARCD1, SMC1A, SMTN, SND1, SNRNP70, SNRPA, SNRPB, SNRPC, SNRPD1, SNRPD2, SNRPD3, SNRPE, SNRPF, SNRPG, SNTB1, SNTB2, SNU13, SNW1, SNX3, SOD3, SON, SORBS1, SORBS2, SPAG5, SPARC, SPARCL1, SPATS2L, SPEG, SPINK13, SPTA1, SPTAN1, SPTB, SPTBN1, SQOR, SRI, SRP54, SRP9, SRPRB, SRPX, SRPX2, SRSF1, SRSF10, SRSF2, SRSF3, SRSF6, SRSF7, SSB, SSBP1, SSR3, SSRP1, ST13, STAM2, STAT1, STAT3, STIP1, STMN1, STOM, STOML2, STPG4, STRBP, STUM, STX12, STX3, STX7, STXBP6, SUB1, SUCLA2, SUCLG1, SUMO2, SUN2, SUPT16H, SUPT4H1, SVIL, SYNCRIP, SYNM, SYNPO, SYNPO2, TAGLN, TAGLN2, TAOK3, TARDBP, TARS1, TARS3, TAS1R3, TAX1BP3, TBCD, TBCK, TBL1XR1, TBL2, TCN2, TDRD3, TDRD5, TEAD1, TES, TF, TFG, TGFB1I1, TGFBI, TGM2, THBS3, THBS4, THY1, TIAL1, TIMM13, TINAG, TINAGL1, TKT, TLN1, TMEM109, TMEM43, TMOD3, TMPO, TMSB4X, TNC, TNS1, TNXB, TOLLIP, TOM1, TOMM20, TOMM22, TOMM5, TOP1, TOR1AIP1, TP53RK, TPD52, TPD52L2, TPI1, TPM1, TPM2, TPM3, TPM4, TPP1, TPPP, TPPP3, TPR, TRA2B, TRIM25, TRIM28, TRMT112, TSG101, TSLIG1, TSTD1, TTR, TUBA1B, TUBB, TUBB2B, TUBB4B, TUBB6, TUFM, TXN, TXNDC12, TXNDC5, TXNL1, U2AF1, U2AF2, UBA1, UBA52, UBAP2L, UBE2H, UBE2I, UBE2L3, UBE2V1, UBE4B, UBL5, UBQLN1, UBQLN2, UBQLN4, UBXN1, UCHL3, UGGT1, UMPS, UPF1, UPP1, UQCR10, UQCRB, UQCRC1, UQCRC2, UQCRFS1, UROD, USO1, USP5, VAPA, VAPB, VARS1, VASP, VBP1, VCAM1, VCAN, VCL, VCP, VDAC1, VDAC2, VIL1, VIM, VIP, VKORC1, VPS26A, VPS28, VPS29, VPS35, VPS37B, VPS4A, VTN, VWA1, WARS1, WAS, WASF2, WDR5, WIPF1, XPO1, YAP1, YBX1, YWHAB, YWHAE, YWHAG, YWHAH, YWHAQ, YWHAZ, ZBTB20, ZCCHC8, ZNF207, ZNF326, ZRANB2, ZYX
Column: 41467_2022_29279_MOESM3_ESM.xlsx-Protein_list_1-Gene_Name
Caption: Dataset 1

Genes (202): A2ML1, ACTA1, ACTB, ACTN1, ACTN4, ADA, AHCTF1, AHNAK, ALB, ALDH3A2, ALDOC, ANXA1, ANXA2, ARCN1, ARL1, ARL6IP5, ASPN, ATP1B1, ATP5F1B, BGN, C1QA, C1QB, C4A, CALN1, CAPZA2, CAV1, CAV2, CAVIN1, CBR1, CD59, CDK2, CFH, CFL1, CLCA1, CLIP1, CNN1, COG7, COL12A1, COL14A1, COL1A1, COL1A2, COL21A1, COL4A2, COL4A5, COL4A6, COL5A2, COL6A1, COL6A2, COL6A3, COL7A1, COL8A1, CRABP2, CRNN, CSRP1, CSTB, CTRB2, DCN, DES, DLEC1, DMBT1, DSG1, DSG3, DSP, DSTN, EEF1A1, EEF2, EFEMP1, EIF4A1, EIF6, ELN, ELOVL5, EMILIN1, FBH1, FBN1, FBN2, FCGBP, FERMT2, FGB, FGG, FHL1, FLNA, FN1, GAPDH, GLUD1, GNB4, GOT2, GSR, HBB, HERC2, HNRNPU, HSPA8, HSPB1, HSPG2, IDH2, IGFBP7, IL16, ITIH1, JCHAIN, KCNMA1, KIF2A, KRT13, KRT14, KRT15, KRT2, KRT3, KRT4, KRT5, KRT7, KRT78, KRT8, LAMA2, LAMA4, LAMB1, LAMB2, LAMC1, LCT, LGALS1, LGALS4, LGALS7, LMOD1, LRRK1, LUM, MAPRE1, MCM3, MYADM, MYH10, MYH11, MYL6, MYLK, MYO1C, MYO5C, NID1, NID2, OGN, OLFML1, PALLD, PCBP1, PCBP2, PDE11A, PDE3A, PDLIM7, PFKM, PGM5, PKM, PKP1, PLEC, PLG, POSTN, PPL, PPP1CB, PRDX2, PRDX3, PRDX4, PRDX6, PRELP, PSMD3, PTGIS, PYGM, RAB1A, RAB6A, RACK1, RAP1B, RETN, ROM1, RPL14, RPL30, RPLP0, RPRD2, RPS11, RPS12, RPS15A, RPS6, RPS8, RRAS, S100A2, S100A9, SERPINC1, SLC25A4, SPINK5, STPG4, SYNM, SYNPO2, TAGLN, TGFBI, TGM2, TINAGL1, TMC8, TMEM43, TNC, TNS1, TNXB, TPM1, TPM2, TUBA1A, TUBB4B, TUBB6, TXN, UBA52, VIM, VPS33B, VTN, YWHAZ
Column: 41467_2022_29279_MOESM3_ESM.xlsx-Protein_list_2-Gene_Name
Caption: Dataset 1

Genes (831): ABCF1, ACADSB, ACAP2, ACBD3, ACLY, ACO2, ACOT9, ACSF2, ACTA2, ACTB, ACTC1, ACTG1, ACTN1, ACTN4, ACTR3, ADD1, AEBP1, AGR2, AGRN, AHCYL1, AHCYL2, AHNAK, AHSG, AK3, AKAP12, ALB, ALDH6A1, ALYREF, AMDHD2, ANK3, ANP32A, ANXA1, ANXA10, ANXA11, ANXA2, ANXA4, ANXA5, ANXA6, ANXA7, ANXA8, AP2A2, AP2B1, AP2M1, AP3B1, AP3D1, AP3M1, API5, APOA1, APOA4, APOE, APPL1, ARCN1, ARF4, ARF6, ARHGAP1, ARHGAP18, ARHGDIA, ARHGEF7, ARL3, ARPC1A, ARPC1B, ARPC4, ARPIN, ASPM, ASPN, ATP5F1A, ATP5F1B, ATP5MF, ATP5MG, ATP5MK, ATP5PO, AVL9, BAG3, BCAT2, BCL2L13, BDH1, BDH2, BGN, BIN2, BTF3, BTF3L4, C3, C4A, CAB39, CACYBP, CALD1, CAMK2G, CAP1, CAPG, CAPN1, CAPN2, CAPNS1, CAPRIN1, CAPZA2, CAPZB, CASP3, CASP6, CAV1, CAVIN1, CAVIN3, CCAR2, CCDC146, CCDC170, CCDC6, CCT3, CCT6A, CCT7, CD55, CDK2, CELSR3, CENPV, CFH, CFL1, CHCHD2, CHIA, CKAP4, CKB, CLEC3B, CLIC6, CLINT1, CLTC, CLU, CNN1, CNN2, CNN3, CNP, CNPY2, CNPY3, COBLL1, COL12A1, COL14A1, COL15A1, COL16A1, COL18A1, COL1A1, COL1A2, COL21A1, COL3A1, COL4A1, COL4A2, COL4A5, COL4A6, COL5A1, COL5A2, COL6A1, COL6A2, COL6A3, COL6A5, COL6A6, COMMD6, COPA, COPB1, COPB2, COPG1, COPS3, COPZ1, COQ9, CORO1A, CORO1B, CORO1C, COX6B1, COXFA4, CP, CPNE1, CPNE3, CPT2, CRIP2, CRK, CRYAB, CSNK1A1, CSRP1, CSTB, CTBP1, CTNNA1, CTNNB1, CTNND1, CTRC, CTTN, DACT2, DAZAP1, DBNL, DCLK1, DCN, DCTN1, DCTN2, DCXR, DDX1, DDX17, DDX19B, DDX39B, DDX3X, DDX6, DECR1, DEK, DES, DHX15, DHX9, DLD, DLG1, DMD, DNAJA1, DNAJA2, DNAJC17, DNAJC8, DNM2, DPM1, DPT, DPYSL2, DPYSL3, DR1, DRAP1, DTNA, DYNC1H1, DYNC1LI2, DYNLL2, ECH1, ECHS1, ECM1, ECPAS, EDF1, EEF1A1, EEF1D, EEF1G, EEF2, EFEMP1, EHD1, EHD2, EHD4, EIF2S1, EIF2S3, EIF3A, EIF3B, EIF4A1, EIF4B, EIF4E, EIF4G2, ELAVL1, ELN, ELOB, EMILIN1, EMILIN2, EMILIN3, EML1, ENAH, EPB41L2, EPS8L2, EPX, ERH, ERP44, ESYT1, EWSR1, EZR, FASN, FBL, FBLIM1, FBLN1, FBLN2, FBLN5, FBN1, FBN2, FCSK, FERMT2, FERMT3, FETUB, FGA, FGB, FGD4, FGG, FHL1, FHL2, FHL3, FKBP2, FLNA, FLNC, FLRT1, FMNL2, FMOD, FN1, FN3KRP, FUBP1, FUS, G6PD, GAK, GALE, GAPDH, GATB, GATD3, GC, GCDH, GCN1, GDI2, GHRL, GIMAP4, GIT2, GLIPR2, GLO1, GLUL, GMDS, GNAL, GOLGA2, GOLGB1, GORASP2, GOSR2, GOT2, GPX1, GPX7, GREM1, GRIP1, GRK1, GSN, GSR, GSTZ1, GTF2I, GUCY1A1, GYG1, GYS1, H1-0, H1-3, H1-4, H2BC11, H3-3A, HADH, HADHA, HADHB, HAPLN1, HAPLN3, HBB, HDGF, HDGFL3, HK1, HMGB1, HMGCL, HNRNPA0, HNRNPA1, HNRNPA2B1, HNRNPA3, HNRNPAB, HNRNPC, HNRNPD, HNRNPDL, HNRNPF, HNRNPH1, HNRNPH3, HNRNPK, HNRNPL, HNRNPM, HNRNPU, HNRNPUL1, HNRNPUL2, HOOK3, HP1BP3, HRG, HS1BP3, HSD17B10, HSD17B8, HSP90AA1, HSP90AB1, HSP90B1, HSPA1B, HSPA4, HSPA5, HSPA6, HSPA8, HSPB1, HSPB6, HSPD1, HSPE1, HSPG2, HTT, HUWE1, IDH2, IDH3G, ILF2, ILF3, ILK, ILKAP, INTS3, IQGAP1, IQGAP2, ISOC2, ITGA7, ITIH1, ITIH2, ITIH4, ITIH5, JUP, KANK2, KAT2A, KHDRBS1, KHSRP, KIF13B, KIF5B, KPNA1, KRT1, KRT10, KRT14, KRT18, KRT2, KRT79, KRT8, KTN1, KYAT3, LAMA3, LAMA4, LAMB1, LAMB2, LAMC1, LASP1, LCP1, LDHA, LDHB, LGALS1, LGALS3, LIMA1, LIMS1, LMNA, LMNB1, LMNB2, LMOD1, LONP1, LOX, LOXL1, LPP, LRBA, LRRC17, LRRC40, LRRC59, LRRFIP1, LSM2, LSM3, LSM8, LTBP1, LTBP2, LTBP4, LUC7L, LUM, MACROH2A1, MAP1B, MAP1S, MAP4, MAPRE1, MAPRE2, MAT2A, MAT2B, MATN2, MATR3, MBNL1, MDH2, MESD, MFAP2, MFAP4, MFAP5, MGP, MPC1, MPC2, MRI1, MSN, MTHFD1, MYH10, MYH11, MYH14, MYH9, MYL12A, MYL6, MYL9, MYLK, MYO1C, NACA, NANS, NAP1L1, NARS1, NAT1, NES, NFIX, NHERF1, NHERF2, NID1, NID2, NONO, NPM1, NPNT, NSF, NSFL1C, NSUN2, NUCLEOLIN, NUDC, NUDT21, NUMA1, OGN, OLA1, OLFML1, OLFML3, OSTC, OTUB1, OXCT1, OXSR1, P4HB, PABPC1, PABPC4, PAFAH1B1, PAFAH1B3, PALLD, PAPSS1, PAPSS2, PARVA, PCBP1, PCBP2, PCOLCE, PCP4, PDCD5, PDCD6IP, PDIA2, PDIA3, PDIA6, PDLIM1, PDLIM2, PDLIM3, PDLIM4, PDLIM5, PDLIM7, PDXDC1, PEA15, PECR, PFDN2, PFDN4, PFDN6, PFKL, PFKM, PFKP, PFN1, PGAM1, PGC, PGK1, PHGDH, PI15, PICALM, PKM, PKP2, PLAC9, PLEC, PLG, PLIN4, PODN, POSTN, PPP1CA, PPP1CB, PPP1R12A, PPP1R7, PRDX1, PRDX2, PRDX4, PRDX5, PRELP, PRKACA, PRKAR2A, PRPF19, PRPF31, PRPH, PSMC1, PSMC5, PSMD9, PSPC1, PTBP1, PTK2, PTMS, PTX3, PUF60, PURA, PURB, PXN, PYCR2, PYCR3, PYGB, PYGL, PYGM, RAB10, RAB2A, RAB6A, RABL6, RAC3, RAD23B, RAN, RAP1B, RBBP4, RBM14, RBM39, RBMX, RBPMS, RCN3, RNF212B, RPL10, RPL10A, RPL11, RPL12, RPL13, RPL13A, RPL14, RPL15, RPL17-C18orf32, RPL18, RPL18A, RPL19, RPL21, RPL23, RPL23A, RPL24, RPL27, RPL27A, RPL3, RPL30, RPL31, RPL35, RPL35A, RPL38, RPL39, RPL4, RPL5, RPL6, RPL7, RPL7A, RPL8, RPLP0, RPS11, RPS12, RPS13, RPS15A, RPS16, RPS18, RPS19, RPS2, RPS28, RPS3, RPS3A, RPS4X, RPS6, RPS6KA1, RPS6KA3, RPS6KB1, RPS7, RPS8, RPS9, RPSA, RPUSD4, RRBP1, RSU1, RTCB, RTN4, RTRAF, RYR2, S100A11, SAE1, SAR1A, SAR1B, SCFD1, SCN2A, SCOC, SDHA, SEC13, SEC14L1, SEC23A, SEC23B, SEC23IP, SEC24A, SEC24C, SEC24D, SEC31A, SELENBP1, SEPTIN11, SEPTIN2, SEPTIN6, SEPTIN7, SEPTIN8, SEPTIN9, SERPINC1, SERPINF1, SERPINH1, SET, SFPQ, SFXN3, SGTA, SH3GL2, SH3GLB1, SH3GLB2, SHC1, SLC12A2, SLC25A1, SLC25A11, SLC25A20, SLC25A3, SLC25A4, SLC25A5, SLC25A6, SLC4A2, SLMAP, SMTN, SNAPIN, SND1, SNRNP70, SNRPD1, SNRPD2, SNRPD3, SNRPE, SNTB1, SNTB2, SNX12, SNX2, SNX27, SNX6, SNX9, SOD3, SORBS1, SORBS2, SORBS3, SPAG8, SPR, SPTAN1, SPTBN1, SQOR, SRI, SRP68, SRP72, SRPRA, SRPX, SRSF3, SSB, SSC5D, ST13, STAT1, STAT3, STX12, STX16, STXBP3, SUB1, SUCLA2, SUCLG2, SUGT1, SUMO2, SUN2, SYNCRIP, SYNM, SYNPO2, TAGLN, TAGLN2, TALDO1, TARDBP, TAX1BP3, TBC1D5, TBCB, TBCD, TES, TF, TGFB1I1, TGFBI, TGM2, THBS3, THBS4, THY1, TIA1, TIAL1, TIMM8A, TINAGL1, TJP1, TKT, TLN1, TLN2, TMSB4X, TNC, TNMD, TNPO1, TNS1, TNXB, TOLLIP, TOM1, TOM1L2, TPD52, TPD52L2, TPI1, TPM1, TPM2, TPM3, TPM4, TPPP3, TPR, TRIM25, TRIM3, TRIP6, TSFM, TSLIG3A, TUBA1A, TUBA1B, TUBA4A, TUBB, TUBB4A, TUBB4B, TUBB6, TUFM, U2AF1, U2AF2, UBA1, UBA5, UBAP2L, UBE2M, UBQLN1, UFL1, UNC13D, UNC45A, UPF1, USO1, USP9X, UTRN, VASP, VCAN, VCL, VCP, VIM, VKORC1, VPS26A, VPS35, VPS4B, VTN, VWA1, VWF, WAS, WDR1, WDR44, XPO1, YAP1, YBX1, YWHAH, YWHAZ, ZYX
Column: 41467_2022_29279_MOESM3_ESM.xlsx-Protein_list_3-Gene_Name
Caption: Dataset 1

Paper: PMC8967832 (part 1 of 2)
